Paper: PMC4671994
Gene lists read by software from the paper's tables and supplementary files (Rummagene). Names were converted to human gene symbols, whatever the organism studied; row order is not kept.

Column: ijbsv11p1363s1.xlsx-Up_and_down_regulated_genes-Gene
Caption: and altogether 1117 genes were identified in siSox4 cells (fold change log2>1.5; p<0.05) (Figure **S1**)  Supplemental Figure 1. List of up-regulated and down-regulated genes in sicontrol compared to siSox4 in RT-112 cells; significantly up-regulated and down-regulated GO terms by DAVID analysis in sicon compared to siSox4 in RT-112 cells  Click here for additional data file
Genes (1061): BMPR2, PRIM1, OAF, TRIO, AHNAK2, GDA, RND1, UBE2D1, H2BC17, ZFHX3, SCD, CACHD1, RNF213, CEACAM5, DUS3L, CCND1, DTL, MAML3, EIF2B3, TACSTD2, TXNDC17, GXYLT1, CCDC126, FBXL20, WDR45, THBS1, CEACAM19, BEND3, RFC2, ZNF662, GINS4, PNPLA6, SLC18B1, EXOSC2, MAF, NUDT15, BCL11B, FGD4, U2AF2, FBXO5, VASN, DHCR7, EHD2, PKMYT1, CRB3, TTYH2, CDCP1, RADX, SLC25A29, KIF5C, H4C3, TIMM21, PTGIS, PGAM1, TECPR1, PHLDA1, YPEL2, MRPS2, DDX60, TMEM177, PNMA1, ATXN2, BCAS1, SEH1L, RERE, PREX1, EXOSC9, PICALM, SET, NRCAM, MCM7, NBEA, CIMIP2A, CKS2, BRD10, AP1S3, RAD54B, SLC29A1, CREB3L2, HNRNPC, SH3YL1, ERCC1, TMTC4, SRSF2, MTFP1, LIPG, F2RL1, ITPRID2, AIM2, GLCE, RUBCN, LIFR, MFAP3L, METTL3, PPL, B3GALT4, DBN1, NLN, SARS2, ADM2, WDTC1, COL4A1, STARD5, C5orf46, SAAL1, DST, FOXL1, STXBP6, RNF19B, RHOU, HOOK3, ODC1, ADHFE1, STAT2, UGT1A5, TACC1, CDK4, ARK2C, CATSPER1, PLCB1, SLC25A22, EP300, TUBB4A, H2BC14, LDB3, SFR1, RNF166, SYNM, TNIP1, CNNM2, FJX1, RPS6KA6, MAP2, SACK1D, AFF1, RCL1, ACP3, CD83, LRRC45, BCAT1, CALCOCO1, LRR1, JAG2, TOMM22, RAD23B, NFAT5, CMYA5, IL22RA1, MRM3, ANOS1, LYSMD2, ARHGAP42, AARSD1, POLR1B, KIAA1217, LGALSL, YWHAQ, CCNA2, KIF15, EVI5L, DNAJA1, NUP93, SHANK2, HECA, H3C4, TMEM167A, RAN, CALD1, NTN1, TIMM23B, SEL1L3, PLA2G4A, ITGAV, BICRAL, PARD6B, XRCC2, TLCD3A, PEBP1, APOO, ODAPH, ALYREF, SIVA1, H3C14, MRPL15, EPS8L1, MTSS1, H2AC21, TPM1, H3C7, PTDSS1, FERMT2, PLCXD3, GREB1L, LRP11, ZNF695, DAPK2, RAB5B, NEDD9, ATP8A1, LOXL2, BICD1, POLR3K, INSIG1, CEBPA, JPH1, PSMG3, RAPH1, TGIF2, KPNA2, UMPS, KRT80, HSPD1, TAB3, POLA1, TIMM22, TUBB, SNX33, SLIRP, FEN1, C12orf75, ASF1A, SLC2A12, ELF5, RFC5, H2AZ2, SIX1, SWT1, MYO6, RHBDL2, ABCA5, NLRC5, DPYSL3, RABEPK, NONO, MYH14, EEF1AKMT3, XRCC5, FARSB, FCHSD1, ERBIN, NDRG4, TTL, ATP5F1A, CEP170, SLC39A10, HTR7, CHEK1, NUP205, PGM1, MEGF9, OVGP1, ATL2, PTPRB, CRYBG2, RRP1, RNF217, ARL6IP1, PRXL2A, SECISBP2L, RGS16, EEPD1, H2AX, CSTA, SH3PXD2A, SAMD8, MUC16, SIGMAR1, ZMAT3, IMPA2, SMAD3, JHY, RRAGC, IYD, SLC22A23, TTI2, SLC9A1, IGF1R, EXOC6B, LYST, NMU, PTCH2, MBNL1, BRPF3, DDX11, SLC7A1, ZNF91, RALGPS2, PYCR3, NOP58, CHCHD4, PGP, PES1, EDA2R, SYNCRIP, H2BC9, GLA, PHF21A, LEPR, CREBRF, STK38L, MCM2, EBPL, CBX3, TEX30, DHRS9, DSN1, WDFY3, PLBD2, ZNF239, YPEL5, EXO1, TPST2, SLC35D2, ZNF180, TUBA1A, TRAP1, ARSA, RBMX, UBE2T, SEC24A, WWP1, H3C11, GOLIM4, THBS3, LAMA1, AADAC, KMO, NUP35, RAB20, FBXO21, SOX4, SORD, CARD14, MICAL2, MCM10, SNRPE, TMEM109, PLEKHM3, RBPMS, C22orf23, WIPI1, POLQ, ASAP2, ATOSA, LTBP3, FANCM, CTNNAL1, KIF2C, NCAPG, PAICS, TK1, ETV4, PCLAF, WDR12, BICDL2, PAK1IP1, EPCAM, GCAT, UTP15, TMEM54, PRDM1, CENPV, TOMM5, AMD1, PVRIG, EMG1, MYB, KCNMB4, ITGB8, H3C2, SLC25A23, H3C15, AQP3, ZFP1, FLAD1, H2AC17, KRT6C, EXTL2, WDR54, ZNF365, RIMS2, MANEAL, GNG10, AOPEP, DNAAF2, BCLAF3, MAK16, ATP5MC1, PTMA, RRM2, NTMT1, OGFRL1, PLS1, PSG4, TTC9, NETO2, PXMP2, PPARA, SAPCD2, IRF5, CHAC2, GINS2, FAM110C, TMPO, HS3ST1, ATP1A4, METTL13, ZBTB24, UBL3, ATPSCKMT, TUBB4B, H2BC18, ZNF670, MRPL35, MRPL10, PRMT5, GLIS3, ELOVL1, SATB2, ZSWIM4, SPINT1, IGFBP6, TMEM237, GINS1, P2RY6, NFATC2, SLC4A7, MRTO4, EIF1AX, TTC4, ZBED2, TMEM97, EPPK1, ILF2, RMI1, ZFYVE1, CNTNAP3, TIMM10, SLC6A2, DLEU7, SAMD4A, NIPAL2, SNRNP40, HDAC5, SOS1, RIPK2, TSPAN2, DNA2, RRS1, STX12, LIPH, MSH2, AK4, TINAGL1, NUCKS1, DHX9, RFC3, ZC3HAV1L, GJB2, TP53INP1, DENND1C, ARHGEF37, FAT2, DTD2, KIF16B, MYO1E, TEDC1, TSR1, SYTL2, TUBA1C, SYCP2, BAG2, KLF7, ADRM1, MRPL12, H2BC12, NPM1, WARS1, LPP, NR1D2, IGSF3, CHST11, RIDA, SYTL5, ZNF629, VKORC1, SAMD9, HDHD5, SURF2, MRPS12, FDPS, FDFT1, PNPO, PGD, SPEN, PTHLH, TOE1, AMPD3, SMG1, H3C3, ENO1, GNAI1, HES1, PLD1, CCDC34, PRR11, UBE2H, HEXB, KNTC1, SNRPA1, DHCR24, E2F2, PCNA, MCU, NOP16, NUCLEOLIN, STARD7, WNK1, MCM6, PDXP, ST6GAL1, CCDC85B, H2AC8, TJP3, ZFC3H1, RASEF, USP13, VGLL3, PMEPA1, COQ2, HBP1, TDRD7, DNM3, RUSC2, BRIX1, FKBP5, GEMIN6, CCT2, BIN1, PLEC, DSG3, PA2G4, NIPAL3, RNF138, SNN, ULK1, ADISSP, CYP2R1, NDUFB10, WDR74, CYP2S1, FOXO1, PTPRR, SRPRB, HYAL4, CENPS-CORT, TNFRSF11A, ZNF485, ALKBH2, VPS8, NFIL3, C16orf54, DOCK5, TMEM38B, LMNB1, TARS3, RFT1, CKS1B, MBD5, PPFIBP2, FHOD3, GJB4, CCNE1, CCN1, TLCD1, MBD6, PSPH, CHAF1B, ARAP2, QDPR, FSIP2, RIPOR1, H3C12, LDLR, NCOA6, SACS, HIRIP3, GINS3, PRMT6, MTHFD1, B4GALNT4, NOP56, GEMIN5, SRSF7, STBD1, MED31, KLHL13, ADGRF1, SMS, NASP, OPTN, CBX2, AAR2, KHNYN, CILK1, KRT13, IMPDH1, BACH2, CDS1, RUSC1, TEDC2, ADGRG1, BDH2, GSTM3, BTBD16, PALM2AKAP2, TFPI, RUNX1, STAG3, IFIT3, OASL, SERPINE1, CPQ, SH3BGRL2, SNRPA, NRP2, GPR78, UHRF1, ACVR1, DDX55, TMEM144, CALML3, AR, LAMB3, PNPT1, HMGB3, PPAN, MAP3K9, CDK1, ABL2, PAPSS1, S100A9, ZSWIM8, NCLN, RRM1, OPN3, GPD2, KLHL24, PDLIM5, E2F8, H4C2, ENAH, NOL11, CCNB1, ELAVL2, ATG4D, NXT1, YDJC, ATRIP, DOCK9, ELAC1, H2AC6, H2AC15, TCF3, COL28A1, CREBBP, BLMH, LRRD1, THEM4, FANCD2, MAP1B, ABCF2, H1-5, PCMTD1, SCGB3A2, BCL2, ANK3, GCC2, CHCHD10, KLK6, THRB, EML2, SEMA3E, BYSL, ZNF337, TRANK1, SKP2, ACOX3, NSMCE4A, NAV2, SLC25A10, ITSN2, PARP1, SPRR3, AMY2B, JMJD8, IGFBP3, SRM, ADSL, AIF1L, PDGFB, CNKSR3, CYTH1, LPCAT1, PTGES3L-AARSD1, RBM47, KRT19, CDC45, ADCY6, SHANK3, FGFR1, CMSS1, TFAP4, WDR3, BTBD9, ABCG1, ERC1, EP400, POLE2, SFXN1, FYTTD1, LIMCH1, R3HCC1, CTU2, PTGDR2, DCBLD2, YPEL3, MCM4, NOP2, ANGPTL1, TFB2M, B4GALNT1, SLX9, ERCC6L, PCDH1, NOLC1, TXNIP, H4C4, RNF103, PCSK9, TTF2, RASGRF1, PKNOX2, GEMIN4, NRP1, AARS2, TGFBR2, GNL3, RAB11FIP1, SNX24, SNX16, ING1, HNRNPA0, H2AC20, OSMR, BAZ2B, FCHO2, ABHD12B, RASAL2, SSH1, NDUFA5, CXCR6, ZNF32, ALS2CL, VTCN1, HMGCS1, POP1, EPGN, AMER1, HEG1, MPV17L2, LRRCC1, PDCD1LG2, UTP14A, ACTBL2, C12orf57, TJP1, ACAT2, RHOB, GOLGA7B, FANCI, IFI44, RPS29, H4C15, ZNF689, TUBB3, DHODH, TNRC6C, HSPA8, CBX5, DOLPP1, ZNF551, ICA1, CAPN13, CENPM, ZNF593, IRS2, MRPL17, RICTOR, ZSCAN9, STARD13, MT1X, ALDH1A3, NR1H3, PLAAT3, PFAS, ABCE1, MCM5, H2AC4, NDUFS5, SASH1, SS18L2, IFIH1, LRP4, OCLN, H2AC14, GTF2H3, IDI1, SNX10, TUBB2B, MRPL1, PGAM5, TRIM28, PPP2R2C, SLC6A8, PKM, ZWINT, NRARP, WDR53, SGF29, SH3RF2, PTGER4, BCS1L, LCOR, FKBP4, AGR2, MXD1, ADAT2, RASSF8, S100A8, PARP3, PTCH1, BLM, BMP3, SMAD6, H2AC7, LYAR, CDCA5, HELZ2, SLC6A14, ATP10D, THOP1, ANKLE2, ADAMTS15, F12, TNFSF9, BASP1, PSMG1, POU2F3, DAAM1, ARHGEF28, SUPT16H, VRK1, PACS1, FIRRM, CBX1, ATAD3A, GNRH1, PPAN-P2RY11, CNBP, SNRPF, GGH, MRM2, FOXD1, SCIN, CAPN8, OSTC, H1-3, THOC3, EZH2, UBXN8, ACSL3, PADI1, CLIP4, DNAH5, SYT1, H2AJ, DDIT4, MYH9, PTPRM, SDCBP2, H4C11, COL12A1, KCNK5, ENTPD3, SFXN4, EPOP, TIMM8A, KRT6A, RANBP1, FOXO4, CD36, HMGN3, KRT14, H2BC3, SLC20A2, TMC7, IFT46, PCDH7, HNRNPAB, CYB5A, LDHA, HMGCR, LHFPL2, N4BP3, KIF22, MAGEF1, DTYMK, MAP2K6, CPNE2, HTR1D, HMMR, GRINA, PNRC1, BRCA1, ILK, GSTCD, PUS7, NDUFAF4, PDSS1, BMERB1, SEC14L1, SLBP, MYO1D, ECE1, CCNG2, RECQL4, IGF2, PTPN21, FAM3C, GMNN, S100A2, SRGAP1, DAPK3, SSX2IP, LCMT2, FRK, MRPS26, PSME4, AKAP1, FGFR3, HEY1, TEP1, H2AC16, CDH2, NIP7, ZG16B, UNG, RGS17, SORL1, RHOV, PLK1, SLC16A12, NME1, SQLE, PAWR, POLD2, BACH1, DKC1, CEP57, STMN1, TIPIN, ACTL6A, UQCC4, PPP1R12B, KCTD15, RNASEH2A, FLRT2, JMY, H4C16, SOCS2, DOP1B, NMNAT2, GADD45B, CDT1, SLC30A4, ELOVL6, INSR, MTM1, MLXIP, OIP5, MINAR1, HSPE1, HMBOX1, TMPRSS4, HNRNPH2, PLEKHA7, SUV39H1, PGRMC2, HSPA9, GAB1, EEF1AKMT2, NUDT8, PINK1, PTPRK, ARRDC2, UBR4, PALLD, CHAF1A, URM1, FAH, GABARAPL1, C3, MEGF11, COQ3, ZNF48, BUB1B, SKA3, RTF1, ZFP69B, CCDC146, EMC6, SLC41A2, NEBL, RRN3, SYTL4, C1orf116, FHL2, CASZ1, DNAAF9, HDDC3, EIF2B5, SNRPD1, SORBS2, LDHB, CDC42EP4, CBS, CPEB2, UACA, PIK3R3, EEF2, OSBP2, PEG10, H2AC25, TTC5, CCDC92, ITM2C, MAGI1, H4C14, ATP2A2, ADAM19, GTPBP3, ZFYVE26, ZNF618, FHDC1, H4C5, RAB27B, KCNJ15, C4orf46, AKT3, SLC41A3

Column: ijbsv11p1363.nxml--Unnamed_0
Caption: For RN**A**  Sequences of the qPCR primerNEDD9FERMT2TJP1TJP3SHANK2PARD6BCRB3SOX4β-ACTINGAPDHCCND1CDK1FGFR3MYBMYCTUBA1ATUBA1CTUBB3TUBB4BS100A8TWIST1SNAI1SNAI2ZEB1ZEB2E47
Genes (25): ZEB2, TUBB4B, SNAI2, FERMT2, NEDD9, TUBA1C, ZEB1, CCND1, CRB3, SNAI1, MYC, MYB, TJP1, TWIST1, SOX4, CDK1, TCF3, SHANK2, S100A8, TJP3, TUBA1A, TUBB3, GAPDH, PARD6B, FGFR3
